Paper: PMC10580343
Gene lists read by software from the paper's tables and supplementary files (Rummagene). Names were converted to human gene symbols, whatever the organism studied; row order is not kept.

Column: CTM2-13-e1453-s002.xlsx-allsample_maf-Supplemental_data_1_Detected_variants_in_each_lesion_of_MPLC
Caption: multiple foci of early‐stage lung cancer from our institution (Figure 1A,B, Supporting Information Figure **S1A,D**)  Supporting Information  Click here for additional data file
Genes (1635): NALF1, INHBE, SMARCA4, LMNB1, GFPT1, LSG1, SOWAHA, IRX4, MMD2, RIC1, MEPE, ZYX, NF1, PRKD2, C1QTNF4, SORBS2, CDH23, ATP1B4, MAL, LHFPL1, CCDC34, BARD1, DNAAF2, RIMBP2, OVCH2, ALK, ZNF880, DCC, DSG2, EHD3, TRMT61B, ZNF530, TNIP1, AKAP12, UFL1, PLXNA4, DEGS1, STON2, AKAP1, GPR108, FASTKD1, N4BP2L2, ZNF688, OR2AK2, LRRC66, SGSM3, VSIG2, TPH1, MAST2, HHIPL2, ZNF239, SCO1, COL6A3, OR4M1, METTL22, GP1BB, ANAPC4, HEBP1, SOAT1, DDI2, ATRNL1, PCDHGA3, R3HDM1, ARSI, ARHGAP42, PLBD2, PRRT3, OR2L2, MYO15B, POLA1, MEF2A, ADAMTS10, LIPA, SAXO6, GM2A, ASPN, SOS1, RHBDL1, SPANXB1, NTNG2, ADAM30, WNT10B, BRD9, THOC2, THEMIS2, L3MBTL3, RYR1, RAPGEF1, B4GALT5, STRADB, CCDC141, PDGFRA, MADD, CLDN9, CRIPTO, RGS19, ATIC, ABCG1, CUL9, BMPER, FBXO38, OR8D2, ZNF407, SELENBP1, ADGB, SLC25A40, SIPA1L3, KRT32, UBR5, IPO5, ITPR2, YTHDF1, MRPS31, HIVEP2, TBC1D15, TTC39A, ASB15, ACE, KIF2C, ACACB, TNPO3, TUBGCP3, DDX1, ZC3H7B, PACSIN1, CHRNB3, PNLIP, CYFIP2, SHISA6, PLEKHA5, ZNF549, FOXRED2, CDH16, GMIP, ZNF668, HCST, ABCA13, CLCN2, TXNDC15, CELF4, SCGN, USP54, ITIH5, LIMK2, CANT1, BMP3, METTL4, KCNB2, CSPP1, HDAC6, KLHDC7A, N4BP2, RNF168, CFAP184, GPN2, ZBP1, DLG1, TMEM163, FAT2, IQUB, SGSM1, ICAM5, H3C12, CREB3, AGBL1, FSHR, DCHS1, USP40, CAMSAP1, VCAN, ADAM19, TSPOAP1, ECPAS, FBXO46, FBXW8, GPR142, CRYZL1, PLCL1, CD1E, SEZ6L2, SHROOM2, HNRNPUL1, HTR4, AURKB, CIAO3, SYCP2, UCP2, GPRIN2, FHIP1A, GARIN5B, ACSBG1, OR51B5, TPST2, AMOTL1, DPP7, TIE1, PTPRS, MATR3, PTPRQ, ATOX1, GNAO1, KL, LCE2A, NPBWR1, PAPOLB, UBN1, TNRC6A, PPIL2, OLFML2A, TSEN54, NFASC, CASZ1, PCDH17, ITPR3, ANO8, SRRM5, NUP155, PLXNB1, APC, PDLIM4, DCSTAMP, PAQR8, PIH1D2, ZNF292, SEC24B, RTL1, ROBO4, FOXO4, IGFN1, CCDC148, SMC3, RABL3, IYD, TBX19, ENAH, DUOXA1, ESAM, HCN4, JAKMIP1, CAMTA1, FREM2, TRAPPC12, GTSE1, PI16, GANC, LCT, PRKD3, PPP4R3B, PTPRR, IFIH1, PRELP, SERPINA3, SLC33A2, PDZD7, MYADML2, RORB, LFNG, RASGEF1C, ATG14, HOXA1, GJA4, SLC16A5, CDC42BPB, TOP3B, UBE2V2, FOXP1, GCKR, BRCA2, TRRAP, RPGRIP1, GALNT5, ALDH1A2, USPL1, FAM186A, SLC12A3, INPP4B, HUWE1, HECW2, DBR1, SLC2A14, MYRFL, PPP1R3A, TRABD2B, UCK1, SNRPN, SEL1L, GPRIN3, SNRK, SMYD1, SLC2A1, NLRP12, KLF5, ETHE1, KCNC3, AGBL3, POLR2A, SEPTIN4, MUC1, LAMA2, NAV3, TCN2, APMAP, ARFGEF1, SPATA31H1, CARM1, AP1B1, DGLUCY, ELF3, ACTR10, TTC28, AMHR2, GOLGA3, GPR149, CBLB, RNF31, GRXCR2, C5AR2, MS4A14, BMPR2, PRDM15, NOTCH3, CALML6, MAP2K7, MYO15A, HBD, ARHGEF4, MBL2, SLC12A5, TARS3, MTHFD2L, SMC1B, MYPN, PLD2, RYR3, TRPM6, DVL3, FAT1, A2M, GARIN2, SEC24C, GGA1, KALRN, MAST4, IMPDH2, RBM24, MCMDC2, KDM2B, GCK, DCUN1D5, RELN, TEP1, LRP2, TRIM37, EEF1G, POLRMT, FUT1, MSRA, OR10G7, RNF213, NSUN2, LHX2, SRRT, COLGALT1, HCFC1, FCRL4, MAST3, ALX3, RPS6KA2, ARHGAP1, KIF21A, IRF8, PLVAP, CACNB1, CPS1, CBFA2T3, SLC4A1, ZIM3, PCDHGA11, NGFR, PIK3CA, KLHL8, ZSCAN21, TMEM106B, ING1, OSTC, MEP1A, GAK, TECRL, PHEX, FKBP3, RGS6, DNAH5, TOR3A, HADHB, GBP4, CREBRF, LAP3, TRIM28, MAGED1, NDUFB8, OLFM2, GRID1, HCN2, PPM1F, DDX54, LRRC71, IGSF1, FRMPD1, SUSD2, CAPN12, ARHGAP18, HTR1B, EGFR, GARNL3, DAG1, WDFY4, LRP1B, AMOT, KMT2C, IDH3A, GAB1, DTX4, NLRX1, GNB1L, SPHKAP, KCNH2, F2R, UPF2, UGGT2, PLXNA3, BACH1, PTGER3, MUC5AC, SEMG1, USP39, PTCHD4, AQP8, GFI1B, IDH3G, RB1CC1, LYAR, TKFC, FHL1, MYBPC3, ADAMTSL3, METTL26, CHST2, SGK1, HNF1A, PLEKHM2, LOXL2, ARHGDIB, ZNF541, SHROOM4, SPMIP5, FOXC2, ETF1, RALGAPA2, PGS1, OR14C36, TENM3, CIAO2B, ZNF444, ABCB6, XRN2, OR5D13, MPRIP, MYCN, BRWD3, RAB5B, POU4F2, SLC26A4, GRIN3A, CERS3, TG, DNMBP, ZFHX3, CACNA1I, FAT3, SPATA7, ZNF347, COL11A1, FUT2, CACNA1B, ATP2A2, INTS11, PDIA4, ERVV-1, DYNC1H1, L3MBTL4, FTO, FBN3, GREB1, DTX3, SCN3A, VSIG10L, FARSA, NLRP8, MYO16, C9orf40, SSB, IQGAP2, TAT, ADAMTS17, KIF21B, NBAS, CDR2L, MAP1A, NEDD4L, COL17A1, CCDC180, LTBR, FAAH, MAP3K7CL, CPEB2, EBF3, TALDO1, SOX5, TMEM117, PRAMEF2, ACSF3, CLDN7, SLF2, RFX8, HTT, NPDC1, USP24, TDP2, USP34, SLC35F2, RGS11, FBXL8, TREML1, EPPK1, PRAG1, AP3D1, BRCA1, ANKRD53, AGRN, CYP27B1, RAB5C, PNP, RAD9A, SALL2, ESR2, SFPQ, PTEN, DNHD1, TECPR2, ALDH4A1, COL15A1, AMBN, KCNA4, FN3KRP, ADISSP, SMARCA2, GLT1D1, MET, H1-1, CORO1B, SS18, SCN4A, MBNL1, BRPF3, DST, PKHD1L1, CLSPN, PAFAH1B3, CSNK1A1, NOTCH1, TBC1D30, PRP4K, HMGCL, CAVIN4, GAPVD1, KIF1A, FAM47A, HEXA, CHRNA3, GTF2E1, BRD1, TCIRG1, NOXA1, LINGO1, NLGN2, CHRNG, SEC22C, LOXL3, PEG10, TMED1, CXCR1, MYO5B, SLC28A1, ZBTB18, GJA9, ZBTB17, RAB27A, PDGFB, FAT4, SLC25A37, C1orf159, PCDHB15, ADGRG4, RNF43, SSC5D, ILF3, LPIN1, INSRR, CEMIP, OGFOD3, FBXO41, EPHA3, BRD7, MOSMO, SNTB1, TUSC1, THBS2, NUMA1, DLGAP4, OR5M9, TLR3, KLHL26, SLC3A2, CRAT, CSMD1, FAM13C, WDR87, PLXNB2, OR5M3, PRKAG1, TTLL6, CDK13, ADGRG6, ZNF607, PROB1, CBX6, TSC2, PUS7L, ATP2A3, RYR2, CACNA1H, HMGXB3, DOK7, SETD2, GRHL2, FBLN2, KHDRBS2, COL16A1, PREX2, SIX2, TMEM164, LAMC3, LRRC45, ANK3, TNFRSF10A, LYST, USH2A, OBSL1, INO80, PDCL3, OR2T8, PJA2, CNTN5, MAEL, MDN1, CSNK1A1L, GPRASP1, FCGBP, ABCD1, CTCF, NIM1K, LRRC3C, KLHL12, MVP, SLC39A3, DYTN, OSBPL11, PKDREJ, DAAM1, MRPL1, TSHZ1, OR5B17, ANKRD60, CASKIN1, STX19, SIDT2, TTC23L, PLPP7, HSPB7, KCNQ1, RPL3, ITIH1, ARMC5, STK11, OR52H1, JADE2, AOC1, GRIN1, HDLBP, BCO1, LRIT1, RBM10, KBTBD4, IL2RB, SNORC, MAML2, FSD1, PRIM1, MPO, AGBL5, ZNF80, SWSAP1, M6PR, SVEP1, SCAF1, AMPD3, CCKBR, LCE4A, PRMT5, NEBL, QNG1, NID1, YJU2B, REV3L, NAA11, PSMD2, NADK, ATAD3B, NPEPL1, PTBP1, AP3S1, TGFBRAP1, CCDC171, RBM15B, GFOD1, HOXD3, PCBP3, SRRM2, FAM187A, SNX18, PARD6A, NEXN, FLOT2, ANK1, RABGGTA, USF3, DNAH1, USP42, ERBB2, DVL2, FLT1, ZNF629, EVC2, KCNK13, GRIA1, ADGRV1, DNAH8, DNAJC4, GHR, LRRC7, ZNF575, OXTR, MCC, HOXD9, ABCA2, CADM1, COL5A1, NCOR2, ALDH3B2, CYP4F2, P2RX3, SCARA5, STARD9, HOXB5, POTEM, PCLO, PSPH, IL11RA, TBX5, ZNF385B, CAD, KDM1A, SLC45A1, FANCI, ASIC3, SIAH3, SMG8, DCAF1, NLE1, ANKRD13B, AIRE, ADO, PEX7, LMTK1, VWA3A, H2BC5, HACL1, CCDC68, ITGA9, ACLY, TMPRSS15, TENT5B, OAS3, THSD4, CDC16, CDC42BPG, MIOX, SIGLEC12, OGDH, ADAM12, OTOGL, KPRP, FTMT, SLC7A1, C16orf96, SCN10A, SEMA6B, CYLC1, SPOUT1, GPR148, EP400, PIP5KL1, PDE4D, DNAH9, STAB2, ANK2, OR11H6, DMXL1, ADPRS, CACNA1E, BSN, MOB3C, REG3G, PCDHA13, GJC1, CNTNAP2, MTMR8, ASIC2, C1QTNF1, TMEM121, ATP4A, CORO2B, LMX1A, C1orf167, SLC25A47, UGT1A6, VPS18, DLK2, ATP7B, SWT1, KIAA0408, PLD3, PCDHGA2, GLP1R, CIMIP2A, BDKRB2, RMND5B, OTOG, DACT1, WDR89, CAB39L, OR2L5, CSMD3, COL6A2, JAG1, RNF146, NKAIN2, USP28, RLIG1, SHANK1, BAHCC1, MERTK, TRAPPC2L, ZNF135, MUC16, CD248, NRP2, RPS15, PCBP4, KSR1, PODN, SPSB4, CLDN11, GFRAL, TLR5, TEX55, BAG3, VAX1, CARMIL2, DHX57, ALDOB, TTC5, NLRP6, ALPK3, ALS2CL, TCERG1, ZACN, KRT5, LACTBL1, SAAL1, TMEFF2, ANKRD62, PDGFRB, SDF4, DNAH11, FIBP, HOXA3, SERPINA4, PCDHGB7, PCDHA3, ZNF648, FZD9, MIA3, KIAA0319L, GCNT2, MTCL3, TAF5, ZNF385D, VPS35L, EML3, DMBT1, CNP, ABCC12, GCM2, MECP2, DUOX2, KCNC2, EPHA6, NDUFS2, CD5L, NOS1, GRIK1, TMEM63C, GPR135, HSPA12B, RESF1, SKA3, SLC6A19, NGB, SNRNP200, EIF3A, ARAP3, NUP98, H2BC11, SLIT1, TBC1D9, PXDNL, ABCB4, CAND2, CCR6, CPSF6, PCDHGB2, PRKG1, HNRNPU, TTLL2, DEDD2, THBD, ATN1, BRSK2, PPP2R1B, CHPF2, UNC13A, TANC2, CLTCL1, RAB11FIP1, MEX3B, MAD1L1, ADRB2, HDX, PNCK, KCTD1, ZNF469, CUEDC2, ZNF521, FTCD, ATP12A, KLHL6, SNCAIP, EIF2AK2, DNAJC16, GTF3C4, YBX3, ITGB6, LTF, EZH1, UMODL1, KRTAP11-1, CNTN3, ASNSD1, DNAJC9, NRN1, C1S, RALGDS, POLR3B, QRICH2, C6, ASPRV1, CAPN2, CBY3, ZFHX4, SLC5A9, DHX15, PNMA5, DSCAML1, DEPDC5, LRRK1, NPAS3, OR2Y1, TTLL10, KRTAP24-1, MAPK8IP3, SCAF11, MED13L, VPS13D, PCM1, TNIK, POU3F4, HR, TFAP2D, CHI3L1, ANO7, SLC2A3, POLR1B, KIF15, NRIP1, KDM1B, RET, ARID1B, FLG2, OSR2, KRT24, PIK3R1, ALG11, ZNF212, MCTP2, SP4, NIN, ZNF785, GDF7, SLC9A2, ARHGEF2, ANPEP, CHD2, TOR4A, NFATC2, COMTD1, TTPA, SLC7A8, CHAMP1, MYO18A, RTTN, ATP2B3, UQCR10, SZT2, KMT2D, MS4A5, IL16, MCPH1, PSMC4, BOC, NRG3, SEZ6, EPN1, CNGA4, NHSL3, GMPS, SEMA6A, PLXNA1, DOCK10, A1BG, VWDE, TEAD4, TCF3, MYH2, SLC8B1, ENGASE, ENTR1, CHRM3, RAI2, PLCB2, ZNF835, DCBLD2, FXR2, FBLN5, MUSK, SH2D3C, CCDC137, PARD3B, TMEM215, RAB40C, ROR1, ADGRB1, AMBRA1, IQSEC1, NECAB2, NYNRIN, UBE4B, ZMYM6, GRHL3, PLEC, CRISPLD2, BRD4, DGKZ, KIF1C, STX1B, ZNF687, CNTRL, CILP, ARID3B, CD84, HMCN1, PTPN14, TTC17, LCE1F, KCNG2, GARIN1B, PIK3R5, TMOD1, IAPP, RASSF8, GNPTG, PRR14, CNTN2, YARS1, PIGB, H2BC12, NOL6, HMGXB4, KAT6B, IMPACT, CDK5, CRYBG3, ABCA7, SMG6, TAS2R41, ACAP3, ONECUT2, ARID1A, COPA, FKTN, SNED1, SYNPO2L, NSD3, TMUB1, CEP112, APC2, DQX1, ZNF786, ERN2, TXNDC2, DISP3, MDH2, UBN2, LXN, CLK3, EEF2, DAB2, PACC1, KCNIP3, CSTF2, SPATA3, TBXT, C14orf39, MAP1B, CATSPERT, KIAA1958, ZMIZ2, BRINP1, TULP4, SAMD8, PCDHGA9, KIF23, HYAL1, REST, ZNF112, COL6A5, ZMYND19, MAU2, LAMA5, ZNF598, LTBP4, FMOD, IRAK4, TMPRSS6, NBEAL2, CSF1R, TMEM74B, XKR4, SPEF2, IGSF9B, IRF2BPL, RNF7, DPP3, PDCD2L, ITPR1, MATK, FRMD4A, COL14A1, RETREG2, LZTS3, LRRC10B, RIMS2, WDR7, LMBRD2, TP63, GNAQ, PUM3, PDZRN3, STX2, FADS1, TMEM37, MLF2, DMC1, ZNF358, NEURL1B, IL10RB, PLPP6, JMY, TMEM31, AGAP3, OR2C3, PLB1, FASN, RPS5, CALCOCO1, OR56B1, SASH1, TP53, CFH, DHRS13, A2ML1, POLE, ID3, ZNF253, FCGR1A, ADAMTS19, MTHFR, BRAP, ALDH1L1, RIN3, DAPK1, SART1, CXXC5, EHD2, SEC16A, OR8D1, OPLAH, TRPC7, TAF1, ARHGAP36, NRXN2, MAP3K5, CROCC2, FBN1, GAREM1, ARPP21, ZNF619, GNAZ, RSPH1, NTRK1, MDGA2, SIN3B, NDUFB10, TUBA4A, CISH, APOA4, PHLDB2, STRA6, KRTAP27-1, PARD3, EFR3A, RPL5, COL4A3, SLC30A3, TYROBP, ROBO2, NCOA5, RGS8, NUBP2, GPRC5B, LEPR, WDR37, SMPD3, DNAI2, UNC93B1, GPHN, ARAF, HS2ST1, DIP2B, SOAT2, TPPP, TRAPPC10, OBSCN, PDE2A, MTA1, CCDC86, ZNF711, THAP9, STXBP5, KLHDC8A, TTLL4, CEP192, P2RY4, ATP5MC2, ENPP3, HCFC2, TNFRSF8, FZD10, ZIC4, SLC6A13, TRPC4AP, RHBDF1, PRRC2C, ZNF556, SLC39A13, KRABD3, H2AC25, F8, CADPS, EGFL7, LRBA, FBXO17, LZTS2, MAP9, ITGAD, IVL, DUSP11, NOVA2, TARS2, RGS7, ACSM3, HAVCR1, RAB11FIP5, CFAP46, NRXN1, SLC24A4, BRWD1, SLC27A4, CSRNP2, DIP2A, TRPV3, TDRD9, CDX2, DIRAS1, TMEM200A, DELE1, PTPRN, GAA, FRY, VSTM2B, GMPPA, SMPDL3A, UBASH3A, PACSIN2, PKIG, IGDCC3, ASIC1, DNAJC6, SETD1B, ARL5B, MAN2B1, OSBPL3, LOXL4, SHROOM3, PLSCR5, NIPBL, IFT122, THEM6, GPR158, PCDHAC1, RNGTT, INTS5, LIN7C, HEATR5B, MED16, CACNA2D3, SLC5A1, ZZEF1, BAZ2B, WSCD2, ANLN, HIRIP3, RBFOX3, PFAS, MRPL36, GTF3C1, VTN, SLC26A2, ZNF263, DCAF16, CROCC, HOOK1, DPEP1, WNK2, COL7A1, SKIDA1, MYOZ3, GSE1, RP1L1, PPP4R1, FIGN, KCNG1, LARGE1, NMT1, FLRT1, C4orf46, PRLR, DNAAF5, OR5J2, CCDC51, SPTBN2, TENM2, CELSR2, TMEM14B, CBARP, GBGT1, NUMBL, ZNF317, MAB21L4, ZNF415, CEP295, HECTD4, MC1R, IL12B, ATM, GUCY2F, GABRB3, ELL, CHAT, STPG3, KIAA0825, PRICKLE1, F13B, IL37, HK1, LGR5, PM20D2, COX10, PLCB3, FHIP1B, HNRNPM, RPTN, KLHL15, LRFN5, OR7D4, NEURL4, ACTN2, DNAH7, IFNLR1, TTC24, PDE6B, PIDD1, LRP5, MYCBP2, CHTF18, HOXA11, GPS1, MRPL53, ZNF16, XPO7, NDST4, PCDHB2, ETNPPL, ASXL2, EFCAB6, KANK3, PEX5L, DCAF12L1, IL18R1, HTR3A, ATG2B, HIRA, DUOX1, ASXL3, NAT2, CCNJL, GRM3, VSIG10, MID1IP1, ELAVL1, MYH7, HSPA5, KAZN, DENND2C, PLEKHG3, CCM2, NCAN, DCAF11, APOL1, SLC35D1, KDM3B, PLCG1, WHRN, P2RY6, CSTF1, OR5M1, RNF111, COL12A1, TGFBI, MAPKBP1, COL5A3, ATP2B1, WHAMM, GRIN2A, IFFO2, TEDC2, ELP3, TYRP1, KLHL29, CSMD2, HAS2, ROM1, LRRC70, DAB2IP, MED12, CALHM3, PITPNM2, ATP10A, MRPL58, PPP2R2D, DDX28, FBXW5, RAE1, ADGRA1, CALN1, GUCD1, PCDH12, ERMP1, NPAP1, INTS1, CCDC28B, POLG, FER1L5, ACTL7A, ZC3H13, KCNG3, CDK1, NEUROD6, EPB41L4A, NCAM1, TTBK1, CEP76, SYNE1, CLTB, DOCK2, FRMD4B, IGSF8, BTK, SRSF4, NME4, KCNQ2, EXOC3L2, GYS2, FMNL2, FAM76A, PTCD3, TAS1R2, DEPP1, CHRNB2, KDR, FCAMR, PKP1, CCR7, PRAMEF20, TTN, TERT, KRTDAP, FOXL2, ZNF418, PRKDC, ZHX3, MUL1, HELZ2, AQR, SLC35E4, ABCA4, OSBPL6, DMRTA2, NAA60, KCNV1, CCS, LRRTM1, CABIN1, AP2A1, ARFGAP1, PTPA, C22orf23, AGO2, PLEKHG4B, EPHA10, GPR137B, COP1, GAS7, ZHX2, MYO1C, MMP15, SLC9B2, ZFR, TOB2, ADGRL2, SEMA6D, C2CD2, DPPA3, CEP72, DNAJB2, RWDD1, ITGB2, WDR70, GCNA, H2AX, C10orf90, MTUS2, ATP5IF1, ARMC8, FERD3L, CRISP1, CA6, E2F7, KLHL30, PDHA2, CHKB, MAGEE1, OLFML2B, LRP4, ZNF346, FXR1, ABCD4, NLGN1, KCNJ15, ANKRD42, FRS2, LAMB1, FHAD1, PARVG, IRF5
